Paper: PMC11613732
Source: Rummagene, which extracts columns of genes from supplementary tables. Genes are given as human symbols even where the study used another organism, and not in the table's order.

Column: 13048_2024_1556_MOESM5_ESM.xlsx-Olbrecht_et_Al_Marker_List-Unnamed_1
Genes (36): MARCO, PECAM1, COL1A2, CD24, COL1A1, PAX8, CD207, BGN, CD3D, STAR, CLEC9A, NCR1, DCN, FOXL2, AIF1, CMA1, MS4A2, KLRC3, KLRC1, VWF, POSTN, CD3E, CD68, NCAM1, KRT18, LYZ, CD79A, CLDN5, CD1C, NCOR2, EPCAM, CD79B, CPA3, DLK1, CD3G, CD19

Column: 13048_2024_1556_MOESM5_ESM.xlsx-HGSOC_Primary_Ovary_ME_ALL-B_Cells
Genes (6): CD79B, CD79A, CD80, CD86, CD19, CXCR4

Column: 13048_2024_1556_MOESM5_ESM.xlsx-HGSOC_Primary_Ovary_ME_ALL-M1_Macrophages
Genes (10): CD68, IL1B, IL6, TLR4, IL1A, CXCL9, CD80, CXCL10, TLR2, CD86

Column: 13048_2024_1556_MOESM5_ESM.xlsx-HGSOC_Primary_Ovary_ME_ALL-M2_Macrophages
Genes (11): SOCS3, TGM2, CD86, TLR8, CD163, MRC1, IL10, CD200R1, VEGFA, TLR1, IL6

Column: 13048_2024_1556_MOESM5_ESM.xlsx-HGSOC_Primary_Ovary_ME_ALL-Fibrobasts
Genes (7): COL1A2, DCN, BGN, POSTN, FAP, PDPN, COL1A1

Column: 13048_2024_1556_MOESM5_ESM.xlsx-HGSOC_Primary_Ovary_ME_ALL-Cancer_Cells
Genes (15): CCR9, MUC16, KRT7, MUC1, EPCAM, SOX18, PIK3CA, WT1, ADAM10, CCR2, CD24, PAX8, FAS, CXCR6, WFDC2

Column: 13048_2024_1556_MOESM5_ESM.xlsx-HGSOC_Primary_Ovary_ME_ALL-Endothelial_Cells
Genes (6): SPARCL1, IGFBP7, VWF, IFI27, PECAM1, MGP

Column: 13048_2024_1556_MOESM5_ESM.xlsx-HGSOC_Primary_Ovary_ME_ALL-Lymphatic_Endothelial_Cells
Genes (5): PROX1, FLT4, PECAM1, LYVE1, PDPN

Column: 13048_2024_1556_MOESM5_ESM.xlsx-HGSOC_Primary_Ovary_ME_ALL-Th2
Genes (6): IL4, CCR3, CXCR4, CCR4, CD4, IL10

Column: 13048_2024_1556_MOESM5_ESM.xlsx-HGSOC_Primary_Ovary_ME_ALL-Th17
Genes (5): CCL20, CD4, CCR4, CCR6, IL17A

Column: 13048_2024_1556_MOESM5_ESM.xlsx-HGSOC_Primary_Ovary_ME_ALL-Cancer_Associated_Adipocyte
Genes (6): LEP, CCL5, FABP4, CCL2, IL6, VEGFA

Column: 13048_2024_1556_MOESM6_ESM.xlsx-Brown_Module_M3-Supplemental_Table_X
Genes (10): LAIR1, PTPRC, HAVCR2, CD86, LCP2, SNX20, SASH3, BIN2, CD53, FERMT3

Column: 13048_2024_1556_MOESM6_ESM.xlsx-Green_Module_M5-Gene
Genes (9): COL5A1, COL5A2, AEBP1, VCAN, SPARC, FBN1, MMP2, COL3A1, COL1A2
